Source: Rummagene, which extracts columns of genes from supplementary tables. Genes are given as human symbols even where the study used another organism, and not in the table's order.

Genes (111): SSBP4, TTC9B, TTC19, CBX4, MFSD12, PDK3, NMT1, TOX2, SLC17A7, KPNA2, ZNF324, NOP56, TOMM40, ZNF286A, VAT1, EDN3, EPN1, ARSL, ZNF726, PDHA1, RS1, RALBP1, NXPH3, ZNF329, RRP7A, DEDD2, ZNF653, CORO7, TMX4, NETO2, ZNF28, GCAT, SNAPC2, GNG13, SYNGR3, NUDT11, ZNF626, HSD11B2, PSMD12, FBXL16, IER2, EFTUD2, MAGEE1, SRC, ATP2B3, MRM3, ARK2N, RASL10B, ALOXE3, LONP2, ZNF569, FUT1, PCNT, GTSE1, PDCD7, CTCF, EARS2, RNPS1, MED9, SREBF2, USP27X, NECAB3, UBE2S, WDR25, NPIPB12, TINCR, SLC35E1, BTBD3, CTIF, PROSER3, ZNF814, RNF112, TIAM1, ALOX12B, GALR1, SAMD14, ASXL3, MED31, CLTCL1, FOXK2, RNF128, IRGQ, PTGR3, NUP50, PI4KA, LPIN2, ARHGAP36, CHGB, CDYL2, HDIP1, MTFMT, SHANK1, ZNF41, TAFA5, N4BP1, MINK1, GALR2, SLC39A9, SHFL, BORCS8, CARMIL2, ZGLP1, SMG8, IKBKG, MAGEC3, SH3KBP1, ENTPD6, AKAP8, GART, CDK16, CDKN2D
Column: elife-70779-fig8-data2.xlsx-Raw_enrichment_results-Unnamed_1682
Caption: of the adjusted p-value of each term. See also Figure 8—source data 1 and **Figure 8—source data 2**  Enrichment results of the genes in the consensus module (colored ‘turquoise’)

Genes (110): ZSCAN5B, ARSG, REX1BD, STK26, ALG12, TIMM22, ATRX, GSPT2, NBR1, LRRN4, ERVK3-1, ZNF66, TBCD, TBC1D22A, ZBTB45, CBLN1, CTXN1, CCNP, RNF157, TNFRSF13C, PDCD7, MAP7D2, CARM1, C17orf100, PPP1R9B, AKAIN1, IL17RA, KLK10, CENPN, KCNN4, FDX2, GNG13, SLC5A3, CARMIL2, DYM, ITFG1, VSTM2B, ANKRD54, SYN1, PTPRA, ZNF468, WIZ, ZSCAN1, UBFD1, NCAN, NETO2, DKC1, PLCB1, SLC47A1, ACBD4, DNAJA3, CHAF1B, PYGB, N4BP1, CACNA1A, NUDT10, VAPA, SEPTIN5, TAB3, ABCA3, ARSF, CAMTA2, ATP6V0D1, PLEKHD1, CCDC106, UTY, HES7, PACSIN2, BLCAP, SH3KBP1, ISM1, PNCK, CENPV, CILP, FITM2, SAFB, PPEF1, ZNF526, ALOXE3, CLPTM1, MAZ, FRMPD3, NMT1, TBC1D16, USP11, BEGAIN, MAP1LC3A, RAI1, GDPD1, SPOP, ECSIT, PIP5K1C, ANGPTL6, TULP2, NOL4, NTHL1, CACNA1H, SIRAL2, NPHS1, PGBDF, TTC19, KCNG2, LSM14B, PARD6A, ARK2C, MED26, SLITRK4, SCAF1, SNAP29, HUNK
Column: elife-70779-fig8-data2.xlsx-Raw_enrichment_results-Unnamed_1683
Caption: of the adjusted p-value of each term. See also Figure 8—source data 1 and **Figure 8—source data 2**  Enrichment results of the genes in the consensus module (colored ‘turquoise’)

Genes (111): FAM117A, NAPG, PKD1, CARMIL2, EIF3L, PRRT2, ST8SIA5, PDHA1, GFOD2, AP2A1, HEATR3, ZSWIM4, SIM2, PGK1, CACNA1H, YIPF2, ZSCAN18, IGLON5, ARL4D, ITFG1, BMP2, HIPK4, PDE4A, PDZD4, ZNF41, AVP, LHB, MATK, NNAT, PHKB, TMSB4Y, ZNF331, ZSCAN5A, C19orf12, GINS1, ANKEF1, TTPAL, GGT7, ZFP3, AFF2, EPN1, SGSH, AKAP10, HACD3, ABR, EPS15L1, CDIP1, QTGAL, TAFA5, PPP1R37, GPC3, NUDT11, CBLN1, DLK1, ZNF584, P2RX6, TTLL1, LIPG, SS18L1, DOP1B, MAP7D2, PARD6A, EIF1AX, STS, ZGLP1, TPSB2, VAMP2, ZNF430, ZNF441, TOM1L2, SIPA1L3, CMIP, ACBD4, GTSE1, PRPS1, LANCL3, SEPTIN3, MAPRE2, GNB1L, ASGR1, XYLT2, HSD11B1L, PRPSAP1, LYPD5, TUBA8, MAGED1, MOV10L1, KLHL26, CHP2, EPB41L3, ELAVL1, SLC66A2, GSK3A, TASP1, CILP, CCNF, HAPLN4, HEXIM2, YPEL2, CENPV, GGNBP2, SSTR2, TMEM38A, ZNF287, ZCCHC3, CCDC177, TMLHE, ELK1, HES7, KIRREL2, SYNJ1
Column: elife-70779-fig8-data2.xlsx-Raw_enrichment_results-Unnamed_1684
Caption: of the adjusted p-value of each term. See also Figure 8—source data 1 and **Figure 8—source data 2**  Enrichment results of the genes in the consensus module (colored ‘turquoise’)

Genes (110): CDIPT, SYN1, L1CAM, MGRN1, HEXIM1, RPS6KA6, PRKCB, KAT7, TTI1, IDS, ACSL4, RBFA, SPRY3, VAMP2, NRSN2, SLC26A11, GNAL, ALG12, LONP2, YBX2, GFOD2, RANGRF, TOX3, ZNF69, ZNF714, ZNF470, TMX4, NANP, SIN3B, PANX2, MPP2, TPSB2, MYADM, DHRS11, USP22, GID4, HEATR3, CNKSR2, CRK, EIF1AX, TMEM191B, CIC, TEDC2, CHAF1B, FTSJ1, ISM1, INO80C, SLC16A8, HOMER3, FMNL1, ZNF132, SH3KBP1, CCDC144A, HACD3, MYO5B, ZNF317, XK, HRH3, ZNF222, ATF5, LONP1, MCAT, LTBP4, HAS1, SLC35E1, LIN7B, FDX2, PARD6A, UBE2O, THAP11, ZNF582, DPF1, CERK, TMEM200C, ADCYAP1, MACROD2, NLGN4Y, RTL10, TIMM29, TMEM191C, CLTC, NUP88, TM6SF2, RRP7A, ZNF544, MAP2K1, NKPD1, PALM3, EPN3, IFNAR1, CCNE1, SHROOM2, SERINC3, RAB26, HPRT1, CDKN2D, HDHD2, HLCS, GSS, UBE2I, COG1, ZNF287, RTL1, ZFR2, CLIP3, SLC8A3, UBOX5, CDH13, MAGED4B, PHKB
Column: elife-70779-fig8-data2.xlsx-Raw_enrichment_results-Unnamed_1685
Caption: of the adjusted p-value of each term. See also Figure 8—source data 1 and **Figure 8—source data 2**  Enrichment results of the genes in the consensus module (colored ‘turquoise’)

Genes (109): EIF1AX, LSM12, SLC32A1, HSP90AA1, MAP2K1, MED26, BLOC1S3, DNASE1L1, PDE4A, FAM156A, GART, DLGAP1, C19orf73, DRG2, NUMBL, HLCS, MOV10L1, PCSK2, HDX, NOS2, PTPRM, EDC4, ARVCF, SEZ6L2, PAFAH1B3, RAB37, NEURL4, MPPE1, ZNF567, OR7D2, ERVK3-1, SLC43A2, ARMC6, MLLT1, CATSPERG, ZNF223, CACNA1G, TRIB3, RPAIN, UBE2I, KLHL34, ZNF208, ZNF324B, DYNLT3, TOX3, MRM1, ITGA3, FASTKD5, FLRT3, CNKSR2, NECAB2, ATCAY, THAP11, HEXIM2, RTL8B, GLYR1, PLD6, PORCN, CASKIN1, ADNP2, PRKACA, TBC1D24, SLC39A6, SMARCA4, PKIG, DCC, BAIAP3, LONP2, RPGRIP1L, KCNJ4, SMIM17, DYRK1A, N4BP1, OCEL1, TBC1D22A, YJEFN3, TMEM185A, PFAS, ZFY, TTLL12, ZNF630, ENDOV, RTL9, CTIF, CACNG7, CACNG3, PLCB1, UBE2L3, GFOD2, TSHZ3, ZNF878, CARM1, ZNF473, NDEL1, PPP2R1A, CYGB, ZWILCH, ADAM21, MMP24OS, MCTS2, DENND6B, PACSIN2, ZNF667, MAP3K14, CCDC144A, CLCN4, DGCR6, PTRH2, CABLES2
Column: elife-70779-fig8-data2.xlsx-Raw_enrichment_results-Unnamed_1686
Caption: of the adjusted p-value of each term. See also Figure 8—source data 1 and **Figure 8—source data 2**  Enrichment results of the genes in the consensus module (colored ‘turquoise’)

Genes (112): TBC1D25, BAIAP3, PEG3, SLC38A8, SHC2, LCTL, RILP, ZNF610, PLCB4, MXRA7, RPS6KA3, CDKN2D, ZNF91, TTC3, CACNG8, PLPPR2, EXOC3L2, CA10, C2CD4C, AFG3L2, YIPF2, CBLN1, KLHL34, PDK2, BABAM1, CILP2, CRHR1, ZNF829, TRPC5, TAFA5, ADAM20, SLC25A42, KCTD13, RAB12, LIPG, FADS6, PNPLA5, TMEM97, FLCN, NPTXR, EGLN2, MOCOS, NAGPA, ACTR5, CA4, KCNC3, ZFP28, PPFIA3, ZKSCAN2, ZNF324, N4BP1, PLD6, FTSJ1, SBF1, ATP6V0C, PRR19, THAP11, MBD2, TANGO2, RPGRIP1L, ZNF563, ZNF559-ZNF177, ZNF839, BFSP1, SLC25A23, AKAIN1, FMNL1, ZNF235, DENND6B, GDI1, RANGRF, GID8, EDC4, GGN, CSNK2A1, LZTS3, ALKBH5, PCSK2, APOOL, TM9SF4, MMP24, ANKRD27, IQSEC2, SLC5A3, TTLL1, TNK1, ABHD8, MYH10, ADGRL1, DDX28, DGCR2, UNKL, TMEM38A, ACACA, G6PC3, NPTX1, FTO, B3GALT5, ZWILCH, HSFX1, ZSCAN22, NMRK2, HCCS, YPEL1, RTL8C, ATP6AP1, GPR173, PTCHD1, PITPNM3, MLST8, KCNK15, SYTL5
Column: elife-70779-fig8-data2.xlsx-Raw_enrichment_results-Unnamed_1687
Caption: of the adjusted p-value of each term. See also Figure 8—source data 1 and **Figure 8—source data 2**  Enrichment results of the genes in the consensus module (colored ‘turquoise’)

Genes (114): MBTPS1, ELAVL3, CCDC188, KCNS1, MIEF2, ABHD8, CEP76, KCTD2, VMA12, PORCN, NAP1L3, SHC2, RALBP1, ZNF584, DOC2A, DYRK1A, HS3ST4, FTO, TMEM200C, TRAF3, CBX6, MCAT, FLCN, TIMM29, PBX4, MADCAM1, HEATR3, NDEL1, PNPLA3, ZBTB45, PDPK1, TSPYL2, POLR3F, RTN4RL1, ZNF528, MAPK1, AAGAB, DDX28, SMIM10L2B, SAMD14, CAPN12, ZBTB7A, GARIN5A, TADA2A, CRB3, MAMLD1, CHRNA4, SEPTIN5, MYO5B, KIAA0753, APPBP2, PAK5, DDX3Y, ZNF585A, DHPS, EIF2S3, ST8SIA3, CYP2A6, FHOD3, AKAP8, SLC1A6, PCP4, GPATCH1, CNKSR2, SMIM17, GAS7, CLCN7, ALG1, ZNF426, BFSP1, MBTPS2, WDR44, WNK3, ATP6AP2, JMJD6, PHF20, GTPBP3, SIN3B, ZNF681, DDRGK1, LCTL, PGP, MBOAT7, ESRP2, KCNE2, MED6, NLGN2, ZNF304, MSL3, EDC4, CBLN1, CES5A, ZNF229, MAP3K14, HROB, KIF3B, MARK4, PTPRT, IKBKG, BORCS8, WDR13, RPTOR, ALG12, UNKL, GDI1, SRXN1, TOM1L1, SHANK3, TMEM145, MAPK8IP2, SLC17A7, SPPL2C, CARM1, MED9
Column: elife-70779-fig8-data2.xlsx-Raw_enrichment_results-Unnamed_1688
Caption: of the adjusted p-value of each term. See also Figure 8—source data 1 and **Figure 8—source data 2**  Enrichment results of the genes in the consensus module (colored ‘turquoise’)

Genes (112): TLCD3B, SIM2, DKC1, AAGAB, PDK3, SHANK3, SCAF1, TOX3, ACR, VAPA, CBX7, SMARCA4, GNB1L, KAT14, FBXW9, ZCCHC3, FGD1, ZNF749, DLGAP4, YIPF2, MEGF8, ASB16, MOV10L1, TVP23B, TTLL12, PEG3, POLR2A, COX11, CASK, ZNF653, ATRN, SYT4, SRSF6, SEH1L, C15orf61, ZNF726, LRP3, SCO1, AKAP8, SAMM50, MBD1, ZNF875, ZCCHC12, PCSK1N, PTCHD1, SMIM10L2A, ARMC7, SEC23B, BCAS3, ANKEF1, SCRT2, ZNF28, CD99L2, RNPS1, ZNF682, ASPDH, PRDM15, DUSP14, CRHR1, PPM1F, POLR1G, RTN4R, C20orf203, HCN2, TMSB4Y, MAPT, FAM133A, DPH1, ZNF562, UNC13A, SHD, OCEL1, GTPBP3, UBL4A, MED9, BAIAP2, SARM1, RAI1, ESRP2, HSDL1, NEDD4L, PLA2G15, ZNF132, MFSD11, TUBB4A, KCNJ6, HNRNPL, ZNF180, TTC9, LENG9, MED31, GNAO1, XYLT2, MYH10, KCNQ2, HEATR3, METTL22, SYS1, ZG16B, ARHGAP28, KLHL34, KDM8, TRAPPC2, DDA1, NCAN, EBP, POLRMT, WIZ, AMN, CLCN7, CYP2A7, MAPK8IP3
Column: elife-70779-fig8-data2.xlsx-Raw_enrichment_results-Unnamed_1689
Caption: of the adjusted p-value of each term. See also Figure 8—source data 1 and **Figure 8—source data 2**  Enrichment results of the genes in the consensus module (colored ‘turquoise’)

Genes (111): SEC23B, RAB12, UNC13A, MAGED2, B3GALT5, ADAD2, SOCS7, SKA1, L3MBTL1, SLC7A6, FAM110A, SENP3, FGF22, KDM5D, METTL2A, ZNF280B, C15orf61, PIN1, ZNF569, ACR, NAPG, SLC9A6, TNFSF9, TM6SF2, EEF1A2, SLC35A2, B9D2, TIMM29, FBXO27, SPC24, MAPK3, SGSM2, DNMT3B, STEEP1, RTL10, TOM1L2, DYRK1A, ZNF324B, HLF, PLCXD1, PVR, FSD1, ABAT, PARVB, GTPBP3, TOX3, GAS7, CDC25B, PRRG3, ZNF549, MAP1S, EPN3, AMFR, RAB39B, TBC1D25, SLC24A3, PVALEF, SHANK1, GRP, RPGRIP1L, KRABD4, ACOT9, TFF3, LBHD2, TASP1, POLRMT, MAPK8IP3, SPPL2C, SETBP1, MGAT5B, CNFN, MAP2K5, NLRP2, ASGR1, MAP3K9, NRSN2, RAI1, TMUB2, AP2A1, ABHD8, FAHD1, AP1M1, WFDC2, PLA2G15, NDRG3, RNMT, SMPX, WIZ, ARL17A, CLTRN, GSG1L, IKBKG, PDCD2L, SACK1G, RTBDN, ECSIT, ZNF74, FOSB, ZNF66, DENND6B, VSTM2B, MPPED1, SYNGR1, LANCL3, ZNF749, ZNF468, PCDH19, JPT1, ADPRM, FLYWCH1, ABCA3
Column: elife-70779-fig8-data2.xlsx-Raw_enrichment_results-Unnamed_1690
Caption: of the adjusted p-value of each term. See also Figure 8—source data 1 and **Figure 8—source data 2**  Enrichment results of the genes in the consensus module (colored ‘turquoise’)

Genes (111): TRIB3, KREMEN2, GGA3, SCARF2, NUP50, AP5S1, CSTF2, RSPH14, SBK1, RUNDC3A, IGSF5, SCO1, VSIG10L, B9D1, LRFN1, EPOP, GP6, NAA20, ZNF416, MNT, PHLDB3, MAST1, ATF5, SLC9A7, RAB3D, BLCAP, RNF152, MAP2K4, YJEFN3, GID4, ZNF181, UNC119, ATP1A3, WDR13, ARK2N, PTCHD1, FSCN2, AP1M1, DCC, EPS15L1, MAP2K5, PIM2, SMARCA4, DLG4, FXR2, SKOR1, ASMTL, MTCL1, AFF2, SULT4A1, ZNF845, LRRC37A, SHFL, RSPO4, CCNF, MPND, GABRQ, GNAL, DKC1, RPGRIP1L, SLC37A1, USP51, ZNF324, SLC7A6, KCNJ6, NECAB3, ACOT8, ZNF570, DYNLT3, C19orf12, PRMT7, TOX2, TRO, SEPTIN6, UNC13A, NUDT21, CACNA1G, NSF, TOM1L2, ZNF441, FTO, INSL3, MGAT3, MEAK7, RGS6, EIF5, MMD, MAP1S, TMEM186, VN1R1, SLC24A3, AP1S2, PGS1, FGF22, MEIOB, NDUFAF5, ARVCF, RTN2, ZNF493, TLK2, ZNF519, TMLHE, DDA1, STMN3, ZNF48, SBF1, MCOLN1, TOMM40, PALM, FAHD1, EIF2S3
Column: elife-70779-fig8-data2.xlsx-Raw_enrichment_results-Unnamed_1691
Caption: of the adjusted p-value of each term. See also Figure 8—source data 1 and **Figure 8—source data 2**  Enrichment results of the genes in the consensus module (colored ‘turquoise’)

Genes (110): GTPBP3, EFNB3, CES5A, RAP1GAP2, MAPK8IP2, SMPD3, GTSE1, RDH13, PDK3, PIP4K2B, SKOR1, CA10, RNF112, TANC2, OGFOD1, PCSK1N, FARSA, CLPTM1, DCAF4, ASMT, USP10, TMEM185A, SYNGR3, WDR4, CFAP61, PKMYT1, TIMP2, ZBTB45, GDAP1L1, PANK2, WNT3, INSL3, UBQLN2, PMM2, ZNF549, MEIOB, ESCO1, SELENOV, ARHGDIA, ZNF30, SPRY3, FDX2, CORO2B, USP11, YBX2, ARHGAP44, ZNF675, SPC24, QPCTL, CSNK2A1, MACROD2, ZIK1, PIGS, MAP1S, PLPPR2, TANGO2, IGSF5, MAST3, TMEM74B, CHMP1B, CILP2, ZNF689, FAM171A2, RALBP1, NAA20, ZNF473, DNAJC5, DRG2, ACOT9, OTUD5, MISP, TEDC2, TIPE1, FTO, CAMSAP3, MPP1, ARSL, SYAP1, ADPRM, KLHL22, CCNE1, LRRC37A2, PRKCG, PRMT7, GRB2, ZNF69, EPS15L1, TSPAN7, SLC35E1, NSDHL, NNAT, PCP4, MAP1LC3A, SULT1A2, TRMT2B, GNAZ, ZNF575, MBD2, GRIK5, GID4, UPF3B, PNPLA5, PALM, NOG, ZNF649, ZSWIM3, ARK2C, MIEF1, TNFRSF11A, TRMT61A
Column: elife-70779-fig8-data2.xlsx-Raw_enrichment_results-Unnamed_1692
Caption: of the adjusted p-value of each term. See also Figure 8—source data 1 and **Figure 8—source data 2**  Enrichment results of the genes in the consensus module (colored ‘turquoise’)

Genes (109): ZNF615, ELAC2, ZFYVE1, ATP6AP2, KCNAB3, PIM2, INSM1, ZFY, NLGN4X, CCDC188, PPP1R37, ZCCHC3, PBX4, NEURL4, ZNF878, RAB3D, CACNA1I, ST8SIA5, PRDM15, TBC1D24, SPIN2B, LASP1, CYB561, NTHL1, P2RX5, SPIN3, BAG5, KCNC3, MEIOC, ALDOC, CORO2B, ZNF134, MAFG, LANCL3, PKNOX1, VAPA, ZNF512B, TSHZ3, PDK3, SLC35E1, MED26, SLC35D4, MISP, GNAO1, PNMA3, ELAVL3, PNPLA3, MPPE1, EID2B, SYN1, ZNF416, VSTM2L, PDE4A, EVPL, SIRPA, TOM1L1, PLPPR3, CES5A, CFAP119, DGKE, MAP2K4, RBBP7, SIPA1L3, SULT1A1, GGT7, SRXN1, KIAA0513, TFE3, FLRT3, TMEM255A, CLDN6, CFAP61, FXYD7, KCNN1, SMPD3, CTSA, CACNG7, SLC7A4, SLC47A1, ST8SIA3, UNC13A, DEDD2, PIK3R2, TINCR, DMWD, CALR, TAFA5, SYNGR3, ARL17A, BCR, RNF24, GLA, RPRML, SYT5, USP7, CANT1, ZNF681, XRCC1, ARSL, SLC37A1, SHANK3, CD99L2, NUP93, MYO15A, DRG2, CLEC4G, ZFP90, DOK6, FITM2
Column: elife-70779-fig8-data2.xlsx-Raw_enrichment_results-Unnamed_1693
Caption: of the adjusted p-value of each term. See also Figure 8—source data 1 and **Figure 8—source data 2**  Enrichment results of the genes in the consensus module (colored ‘turquoise’)

Genes (105): IRGQ, SHROOM2, SERINC3, ADSL, MAP1S, DPF1, TNK1, U2AF1, AZU1, ZIK1, VPREB3, SLC37A1, NRSN2, CAMKK1, NAPB, CACNG8, ANKRD27, MMP24OS, STK35, GALR2, ZNF14, FLOT2, STS, MYPOP, GLCE, INSM1, ACR, PIK3R2, DBF4B, PPP2R1A, NHS, TTI1, AKAP1, DMKN, GABRQ, DHPS, ALG12, NEDD4L, LANCL3, PRR36, OTUD5, FBXL19, RMC1, NKPD1, PARVB, SCRT2, AFG3L2, MAGIX, ZFP90, CDH3, GNAO1, ATP6V0C, PRNP, NSF, CDKN2D, ALOXE3, MYADML2, COX10, SAFB, PPP1R13B, GARIN5A, RIOX1, RAB3A, PSMC4, SLC12A5, HAPSTR1, ARL2BP, TMEM191C, PPP6R1, EIF3C, PCSK2, RAD23A, NAPG, SPIN2B, ARHGAP44, RBFOX3, ACE, MED26, ZNF526, GSE1, SAMD10, COX11, HDHD2, AMFR, VSTM2B, WDR4, TMEM38A, FAAH2, CASK, PKD1, CD226, NTHL1, AKAP10, ZNF653, LASP1NB, NPEPPS, PNMA6A, ELK1, XK, BICDL2, ARMCX1, C1GALT1C1, RTN4R, ALKBH5, ZNF154
Column: elife-70779-fig8-data2.xlsx-Raw_enrichment_results-Unnamed_1694
Caption: of the adjusted p-value of each term. See also Figure 8—source data 1 and **Figure 8—source data 2**  Enrichment results of the genes in the consensus module (colored ‘turquoise’)

Genes (108): BFSP1, ECSIT, CACNA1F, C19orf12, STX1B, SHISAL1, BLOC1S3, TGFBR3L, AMFR, MIEF2, SHROOM2, SLC32A1, HLF, DDX3Y, NLGN2, MBOAT7, TMC2, TANGO6, BEX5, ZNF610, ZNF74, SPINT2, ZNF223, CBX8, HES7, CX3CL1, NUDT21, TCEA2, MTMR4, BOLA2, CBLN2, PNMA6F, HSD11B1L, KPNB1, ZNF630, PKNOX1, SIN3B, NSDHL, KRABD4, TMEM38A, XK, ARHGEF9, FBXW9, ZNF213, PDXK, PKD1, SYNDIG1, TDRD12, GRP, CABIN1, WNT3, GRIPAP1, NACC1, MED16, CTIF, CARM1, KIF23, SLC25A17, LRRC4B, ACOT4, ZNF546, PDE4C, SCML2, HCCS, CACNB1, RAB26, NOTUM, USP22, CDH3, WDR4, CDH22, NOVA2, RAB3A, GSK3A, HS3ST3B1, CDS2, USP9Y, TDRD9, GRIA3, KCNH6, ATP2A3, RSPO4, CEP76, TSPAN7, FBXO31, GRIN2A, ZNF530, ADAM11, ZNF587B, GLCE, PLCXD1, GNAL, ZXDB, ANKRD29, PKIG, IL11, KCNN1, RNF157, ZNF93, PROSER3, MMP24, ELAC2, DHRS13, ZNF441, PDPK1, YPEL1, TRIB3, MOV10L1
Column: elife-70779-fig8-data2.xlsx-Raw_enrichment_results-Unnamed_1695
Caption: of the adjusted p-value of each term. See also Figure 8—source data 1 and **Figure 8—source data 2**  Enrichment results of the genes in the consensus module (colored ‘turquoise’)

Genes (107): ST13, DYNLT3, OPRL1, ASPG, SULT1A4, RTL6, UBE2G1, FAAP24, MAP3K10, NETO1, TMEM74B, CDKL5, TMSB15A, ZFP92, RAC3, ZNF528, DENND6B, KIRREL2, PDE4C, KIF23, UQCC1, RPRML, NUDT21, YIPF2, TNPO2, AMER1, KCNK15, PNMA1, ZNF441, LRRC49, COX10, CASK, SLC9A7, UBE2S, CIAPIN1, SRXN1, R3HDM4, SEH1L, SCARF2, CHGB, HAS3, PPP5C, SSBP4, IGLON5, NOS2, LENG9, ATF7IP2, DYM, SIN3B, CBX4, ZNF668, PPM1E, RNF152, KAT14, TTC39C, TVP23B, OGFOD1, SNAPC2, MARK4, U2AF1, POLR2A, ZNF682, IER2, MAPK1, ZSCAN18, MSL3, USP27X, MMD, FTSJ1, CCNE1, VAMP2, NOP56, CHMP1B, KCNB1, CATSPERG, ZG16B, CIC, CLCN4, STAC2, ZNF563, GATD3, CCDC47, ZNF235, CASKIN1, JPH3, TFE3, EFTUD2, PRPSAP1, MAST3, APMAP, SEZ6, OCEL1, ZNF286A, PKNOX1, ACTR5, PNMA3, LONP1, KISS1R, ASMTL, TBKBP1, ARHGEF9, ADORA2A, UTY, XIAP, ZNF551, RAB26, OR1F1
Column: elife-70779-fig8-data2.xlsx-Raw_enrichment_results-Unnamed_1696
Caption: of the adjusted p-value of each term. See also Figure 8—source data 1 and **Figure 8—source data 2**  Enrichment results of the genes in the consensus module (colored ‘turquoise’)

Genes (108): ZNF626, NUP93, AIRE, LOC102724594, PRSS8, RIMS4, SNPH, RNMT, TMSB4Y, UPB1, POLR2E, TRIM37, PNMA8A, TRMT6, ASMT, NMT1, KLHDC4, ABHD8, FBXL20, DUS1L, HS3ST3B1, ZNF285, ENTPD6, LIPG, PAFAH1B3, SLC25A41, AMER1, SLC9A7, KISS1R, TIMM29, OGFOD1, HCCS, UBE2O, ALKBH6, POLR2C, L3MBTL2, TEKT5, PTPRA, GGN, HAS1, ELL, MRPL10, POLR3F, DCAF12L2, NOG, CASKIN1, ZNF407, ERCC2, LRRC49, SSBP4, PFAS, SCRT2, SPNS2, PPP1R16B, WDR13, CABYR, NLK, SACK1G, CTXN1, NUDT10, TNFRSF11A, SPAG4, NUP50, CDK16, TMEM179, TTC19, PYGB, ARMCX5, TSPAN7, TTC9B, RRP1B, KPNB1, CCDC120, U2AF1, SENP3, PNMA6A, ZNF69, ZNF28, FLYWCH1, RTBDN, CHTF8, PPM1F, ASB12, ATP2B3, ZNF263, ZNF628, OCEL1, SCN4A, NPIPB12, MPPE1, PPP6R2, GP6, TSHZ3, FRMPD4, GIT1, THAP10, ZNF154, PPEF1, CACNA1A, ZNF410, GPATCH1, DHPS, PIK3R2, MLST8, PI4KA, ZNF329, TBC1D16, B4GALT5
Column: elife-70779-fig8-data2.xlsx-Raw_enrichment_results-Unnamed_1697
Caption: of the adjusted p-value of each term. See also Figure 8—source data 1 and **Figure 8—source data 2**  Enrichment results of the genes in the consensus module (colored ‘turquoise’)

Genes (105): REX1BD, SGSM1, CDH7, LZTS3, CASK, ZNF208, ZNF280B, CBARP, ZNF521, PTGR3, NR2E3, ZSWIM4, GINS1, GTSE1, RANGRF, ARSL, B9D1, PNCK, PDHA1, UTP4, CDK16, CTU2, ZNF587B, POLR1G, DOK4, GLRA2, MAZ, FXR2, CAPN12, PLD3, DGKE, THAP10, RGS9, ZC4H2, SBF1, RBM12, SP6, YWHAB, PRPS2, MLST8, RANGAP1, WDR88, SGSH, TBKBP1, PDXK, PRR19, RDH13, ZNF229, ZNF468, NUP93, SPATA2, SMG8, NUDT11, PIM2, FAM110A, CORO6, RBBP9, USP11, PNMA8B, CEP170B, KREMEN2, MYO5B, CCDC106, ZNF544, RAB3A, FKBP1A, LRRN4, CLIP3, FASN, TIGD7, CFAP410, ABHD8, ASB12, WDR45, ANKRD27, PRSS36, ZNF878, SERPIND1, FBXW9, ZNF286A, SMARCA4, TMEM97, ACBD4, AFG3L2, SACK1D, DDA1, PYGB, ELAVL1, MYBBP1A, PGP, MAST1, GPRASP1, CYGB, PNMA6F, ESCO1, SMARCA1, CENPV, TVP23A, ZNF649, RRP1B, RBM11, SLC25A23, ARL2BP, FAM161B, NEUROD2
Column: elife-70779-fig8-data2.xlsx-Raw_enrichment_results-Unnamed_1698
Caption: of the adjusted p-value of each term. See also Figure 8—source data 1 and **Figure 8—source data 2**  Enrichment results of the genes in the consensus module (colored ‘turquoise’)

Genes (103): PRRT2, PALM3, RSPO4, SLC26A11, CDT1, TMEM145, RSPH14, AP1S2, ZNF814, PDE4C, PKMYT1, TTC19, TAF4B, OR2C1, ALOX15, TRIM72, NANP, SIRPB1, ARL2BP, OTUD5, PNCK, ZNF91, NR2E3, LRP3, MXRA7, TOMM34, GDPD1, BCAS4, STS, FARSA, EPN1, ADAMTS10, HIPK4, PPP1R12C, SEC23B, GTPBP3, ERVK3-1, PNPO, ZNF529, ZNF287, FMNL1, SH3KBP1, SNAP29, CRB3, SLC9A7, ZNF41, CLEC16A, ZNF845, GRK3, DDA1, EFCAB5, FOSB, PDXK, TRPM2, PDZD4, SLC35D4, CX3CL1, VMA12, AR, CERK, KATNB1, NDEL1, DDRGK1, ZNF615, NIP7, ZC3H7B, MBD1, NRIP1, GATD3, COQ6, TDRD12, SLC25A14, EFNA2, CEP76, CSNK1D, SPC24, HNRNPL, SLC47A1, USP11, GALR1, ZNF563, BMP2, AHNAK2, MAGIX, ZNF180, TMEM59L, ACR, PHF20, SENP8, MAGED1, TOP1, SP6, PGAP3, EFNB3, DOK6, RNPS1, GPRASP2, TRAPPC2, ZC4H2, TNPO2, CACNG4, CALM3, AKAP1
Column: elife-70779-fig8-data2.xlsx-Raw_enrichment_results-Unnamed_1699
Caption: of the adjusted p-value of each term. See also Figure 8—source data 1 and **Figure 8—source data 2**  Enrichment results of the genes in the consensus module (colored ‘turquoise’)

Genes (105): SKA1, USP25, DHPS, L1CAM, PTPRT, ZSCAN5B, SSBP4, MEGF8, ZNF174, OPA3, AKAP10, MYH10, ZSCAN22, CLCN4, MAGED4B, CIAPIN1, TUBB4A, ADNP, LIN52, SYN1, CDK16, VPREB3, SYT5, RPS6KA3, PSMD3, SEZ6L, ARSL, UNC13A, HOMER3, PNPO, JMJD6, AR, TAFA5, PYDC1, RMI2, ZNF675, FAAP24, SYP, PVR, JAG2, RAB3D, SLC6A4, TMEM74B, CCDC144A, GPI, ZNF41, KLHL26, KCNG2, TERF2, PDZD4, CDIPT, AIRE, ARHGAP36, FBXO27, XKR7, DACT3, RTBDN, GLTPD2, SUMO3, PJA1, SIRPA, SARM1, CBFA2T3, GATD3, RAD23A, NDRG3, GPRASP3, CLDN6, KCTD1, SLC24A3, SEH1L, CHD3, ZNF559-ZNF177, PRR15L, AP1S2, KCNS1, MTMR4, MAP3K14, PSMD12, RTTN, ZNF382, MYADM, CX3CL1, PWWP3A, MCTS2, ZSCAN1, SENP8, PRKACA, SPTBN4, FOXK2, RMC1, CENPV, ABCA3, KCND1, SYAP1, ENDOV, P2RX6, PARP6, USB1, DNAAF9, PPP2R1A, DESI1, GTPBP3, YPEL2, TMX4
Column: elife-70779-fig8-data2.xlsx-Raw_enrichment_results-Unnamed_1700
Caption: of the adjusted p-value of each term. See also Figure 8—source data 1 and **Figure 8—source data 2**  Enrichment results of the genes in the consensus module (colored ‘turquoise’)

Genes (102): PLCB1, ADGRL1, FBXW9, HCCS, DSN1, ZSCAN5A, NACC1, NPTX1, CNKSR2, ALG12, PRKCG, ZSCAN18, RNMT, SUGP2, STRN4, CCNF, CIAPIN1, FAM156A, ARSF, RAB40B, DNASE1L1, BRSK1, MCOLN1, ATRN, L1CAM, CNFN, ZNF213, ZNF584, DCC, C17orf107, SYN1, TM9SF4, SLC66A2, SYAP1, PPM1E, NOB1, ANKRD29, UNC13A, PDYN, CFAP410, MOCS3, PJA1, GRIPAP1, MSL1, GAS7, LRFN1, MFSD11, NCAM2, ZNF597, PLD6, SEZ6L2, NFE2L1, MAST1, PARP6, PIN1, SPPL2C, SUMO3, MEI1, PLPPR2, ZNF681, SLC7A4, SLX9, TPX2, ZNF843, POLR2C, CELF6, GPATCH1, ZNF778, ZNF287, TOMM40, LTBP4, ZNF567, QPCTL, CACNA1F, NUDT14, KCNAB3, ZNF610, SYNDIG1L, MMP15, RBBP7, DHX40, REX1BD, NAA20, SLC2A11, USP22, CDH2, SNN, MAP1S, STK26, BEX1, PDCD2L, NALF2, FKBP1A, ELK1, ASPHD2, KPNA2, APC2, NF1, CRTC1, L3MBTL1, CBLN2, SYS1
Column: elife-70779-fig8-data2.xlsx-Raw_enrichment_results-Unnamed_1701
Caption: of the adjusted p-value of each term. See also Figure 8—source data 1 and **Figure 8—source data 2**  Enrichment results of the genes in the consensus module (colored ‘turquoise’)

Genes (104): PIGT, INSL3, MSL3, FKRP, STS, SHFL, XKR7, KCNJ12, IFT38, ERVK3-1, RBBP7, BLCAP, RBFA, CAMTA2, NHSL2, SLC1A6, MAPT, ARSG, NALF2, CFAP20, CACNG8, MGAT5B, KCNG1, BTBD6, LTBP2, PLK5, HPS4, TEDC2, TTC39C, CELF6, SLC5A2, MOV10L1, NOS2, MAP1S, CCDC144A, PLCB4, SELENOV, CLPTM1, ZNF829, ZNF519, ZNF132, FARSA, HOMER3, CLEC4G, KIF3B, TOX2, STK35, CLTC, OR1F1, APP, WDR88, DOK4, TXNDC11, TSPYL2, VSTM2B, TNPO2, SREBF2, GDI1, NETO1, PHLDB3, ELAVL3, TRIM37, NUMBL, ZNF528, KCTD13, TRPM2, ELK1, SIRPA, TBCD, TMEM191C, ADARB1, RPTOR, UBE2S, ALOX12B, IER2, SMPX, FLCN, PIGS, PGS1, POLR2C, REPS2, FTSJ1, LRRC37B, DMWD, CPNE7, SCO1, RAPGEFL1, ARMC6, B4GALT6, UBE2Z, PPP1R3F, TMEM59L, TFE3, HS6ST2, RAB27B, EXOSC6, ARIH1, CRNKL1, ZNF582, RAB40A, DNASE1L1, ZNF181, CDC25B, CABIN1
Column: elife-70779-fig8-data2.xlsx-Raw_enrichment_results-Unnamed_1702
Caption: of the adjusted p-value of each term. See also Figure 8—source data 1 and **Figure 8—source data 2**  Enrichment results of the genes in the consensus module (colored ‘turquoise’)

Genes (103): ZNF575, MBTPS2, TIMP2, NOP56, ADNP2, WFDC2, PHOSPHO1, CLCN5, PANX2, TCEAL1, CCNE1, CABYR, ALOXE3, TBC1D25, ZNF585A, ZNF653, TNFRSF13C, AREL1, NOS2, ADAMTS5, BBS4, ZMYM3, NLRC3, SUMO3, NHS, UBL4A, EID2B, CRIP2, GAREM1, LRP3, ZNF667, SSTR2, ARIH1, WDR7, SUGP2, CSNK2A2, PRPS2, ZNF28, LAMP5, ATP9A, TM9SF4, KATNB1, SPATA2L, NNAT, DOK4, GPC3, DOC2A, KCNN1, ALDOC, KLHL26, STK35, ANGPTL6, SHROOM2, UBE2L3, AKAP8, PRR36, ZNF30, DNMT3B, REPS2, ZC3H7A, ADORA2A, MBOAT7, CA4, LRRC37A, ZFP3, SMG8, AP5S1, RHOT1, ZNF263, PTGR3, EGLN2, PCBP3, WDR45, PLD6, SLC25A42, AARS1, MN1, RTL5, WIPF2, KLF16, ZSCAN22, MED9, ZNF630, CFAP61, MAST1, GEMIN7, ZNF324B, ESCO1, NLK, TK1, ATP6AP1, ZNF628, ARHGAP35, GDAP1L1, CALR, ADPRM, QTGAL, MYPOP, TRO, RUSF1, TBC1D24, CACNA1A, BAIAP2
Column: elife-70779-fig8-data2.xlsx-Raw_enrichment_results-Unnamed_1703
Caption: of the adjusted p-value of each term. See also Figure 8—source data 1 and **Figure 8—source data 2**  Enrichment results of the genes in the consensus module (colored ‘turquoise’)

Genes (106): B9D2, SLC35A2, CDC6, ICAM5, XRCC1, TSHZ3, FXYD7, ST3GAL2, TGFBR3L, GINS3, FAM222B, BBS4, NECAB3, PANK2, NUDT10, COG1, USP51, ZNF875, C2CD4C, CITED1, USB1, NXPH3, ZNF521, PAK5, PTPRA, KATNB1, ZNF584, NEDD4L, ZFP28, PSMC4, LENG9, SLC35D4, RRP7A, VSTM2L, AP1M1, NOVA2, PPP1R37, ACYP1, PGS1, RAI1, HPRT1, FANCA, ZNF441, TMEM97, INSM1, COL6A1, GDI1, FARSA, PIK3R2, WDR13, ACOT9, ZSWIM4, TIGD7, TRAPPC2, BORCS8, TIAM1, SLX4, FITM2, TEDC1, MAST3, GALR1, CLUL1, SYP, ASXL3, ZFP64, YPEL2, SUGP2, G6PD, SCML2, NOP56, HES7, ATP6V0C, TLCD3B, MAP2K4, RHBDL3, FTSJ1, DENND6B, ARMC6, PVALEF, ZNF324, KRABD5, ZNF468, ACOT8, UPB1, PITPNB, CANT1, HAPLN4, CCDC106, HCN4, IL34, NONO, KIF3B, NLK, FTCD, CLCN4, GPI, NUP88, RAD23A, FLCN, SLX9, YPEL1, RSL1D1, NPAS1, CSNK1G2, LRRC37A2, APPBP2
Column: elife-70779-fig8-data2.xlsx-Raw_enrichment_results-Unnamed_1704
Caption: of the adjusted p-value of each term. See also Figure 8—source data 1 and **Figure 8—source data 2**  Enrichment results of the genes in the consensus module (colored ‘turquoise’)

Genes (106): KRT23, UBL4A, ZNF69, BORCS8, KCNG2, EBP, ZGLP1, RNF24, OR2C1, ARHGAP44, MMP15, ESRRB, PIK3R2, PDCD2L, RBFOX3, SGSM1, NAP1L2, GNRH2, ANKRD27, EIF2S3, ATP1A3, CALR, IL34, PACSIN2, RAB3A, TAF4B, BBC3, IKBKG, RMC1, PPP6R2, VAMP2, PDPK1, EPS15L1, GSPT1, ADARB1, METTL2A, NIPA2, IRGQ, TTI1, HCCS, ZSWIM3, PCSK1N, ZNF569, EPN1, NOL4, ZNF470, NCAN, MAP1LC3A, ZNF546, ZNF132, C17orf75, RPAIN, TIMP2, PPP5C, BTBD2, IER2, NUDT11, NHSL2, PALM3, DNMT3B, ZNF845, SPATC1L, SHC2, GRP, HCN4, UPK1A, PTPRA, ZBTB45, VAC14, MAPK1, SPIN3, RAB37, XBP1, SPOP, SPIRE2, TM6SF2, KCND1, FSCN2, USB1, ZNF267, ARL17A, MED9, AP1S2, CDKL5, ADCYAP1, FTCD, TOM1L2, CYP24A1, HUNK, PWWP3B, SNAPC2, PABIR2, BLOC1S3, DHX40, SNAP25, NDRG4, GP6, ARMC6, TTPAL, NAPB, CACNA1F, NPTN, FLOT2, MAPK3, TRAP1, VMA12
Column: elife-70779-fig8-data2.xlsx-Raw_enrichment_results-Unnamed_1705
Caption: of the adjusted p-value of each term. See also Figure 8—source data 1 and **Figure 8—source data 2**  Enrichment results of the genes in the consensus module (colored ‘turquoise’)

Genes (107): ADRA1D, MMP15, CD276, ARHGDIA, SMIM17, SARM1, CANT1, RADX, MADCAM1, KREMEN1, NCAN, CILP2, CHIC1, CTXN1, SLC25A42, EXOC3L2, PDK3, SYAP1, SBF1, PCNT, NSF, ZG16B, MEIS3, MMP24OS, PSMD11, PROSER3, TP53TG3D, FAM117A, ANKRD29, TDRD12, ZNF48, SLC32A1, KCTD1, VAC14, ELAC2, PPM1F, TTLL1, CFAP20, LPIN2, PDHA1, JSRP1, SLC35E1, CITED1, ZNF174, DHRS13, MYADM, GOT2, TCF25, TUBGCP5, KRT17, FLYWCH1, ZXDB, BTBD3, ZNF570, RDH13, NPTN, SLC66A2, CLTC, SMIM10L2B, CBX8, PDE4C, GSPT2, GRIPAP1, RAI1, PCBP3, PITPNM3, ZNF335, MIS18A, PPP1R3F, CACNA1A, TM6SF2, SERINC3, AVP, G6PD, MAPRE2, GRK3, PIM2, SH3KBP1, PNMA8C, AP3D1, NECAB3, PFAS, ZSCAN5B, SYNDIG1, ZNF574, DOK5, NRSN2, RAB3A, PRKACA, MSL3, SHISA9, ZNF878, MAP3K10, ZNF222, TLK2, FDX2, MPP1, TBC1D25, IRF2BPL, ADCY9, CALB2, ZNF324B, GID4, FXYD7, MC4R, FADS6, RAD23A
Column: elife-70779-fig8-data2.xlsx-Raw_enrichment_results-Unnamed_1706
Caption: of the adjusted p-value of each term. See also Figure 8—source data 1 and **Figure 8—source data 2**  Enrichment results of the genes in the consensus module (colored ‘turquoise’)

Genes (107): MAGED1, CDKN2D, RANGRF, BORCS8, MAFG, MED26, INSYN1, MAP7D2, RNF152, HCN2, FLYWCH1, CD276, PHLPP2, PNMA8A, PRKCG, ZNF563, EIF1AX, MAGEL2, SLC12A5, PTRH2, ASB12, NDUFAF5, PRNP, ZNF223, CORO7, USP27X, ACTR5, ZSWIM4, MARK4, SLC8A2, BRCC3, KAT7, JSRP1, TTC39C, HAP1, TTC9B, PABPC1L2B, AURKA, NACC1, ZNF540, SSBP4, MRTFB, UNC119, GID4, ENTPD6, PBX4, RBFA, MAP1LC3A, CBX4, RASL10A, SEZ6L, COL6A1, MCAT, KIRREL2, KCNK15, CDH8, LINGO3, KCTD2, ZNF689, ADGRL1, DMKN, URB1, TRIB3, MMP24, WDR13, ZNF597, CDH2, INO80C, TFE3, ZNF835, DEDD2, OTUD5, IL17RA, EPS8L1, DRG2, CIPC, LZTS3, CALB2, ZNF582, AKAIN1, RLIM, KREMEN2, RAI2, ELAVL1, MAPK8IP2, CSNK2A2, SLC9A6, TAB3, VPS35, CFAP20, RNF128, CDK5R1, ZNF280B, WNT3, FRMPD4, SEZ6, TM6SF2, YJEFN3, PDE4C, CYB561, CBX8, MC1R, FAAP24, ZNF324, KIAA0753, IKBKG, COX10
Column: elife-70779-fig8-data2.xlsx-Raw_enrichment_results-Unnamed_1707
Caption: of the adjusted p-value of each term. See also Figure 8—source data 1 and **Figure 8—source data 2**  Enrichment results of the genes in the consensus module (colored ‘turquoise’)

Genes (107): RSPH14, PYGB, SLC39A6, TFE3, CBX4, PPP1R12C, SULT4A1, CACNG8, TUBA8, RPRML, CARM1, CILP2, DKC1, NPHS1, CSNK2A2, ADAMTS10, KPTN, CA4, PPP1R16B, EPB41L3, RPS6KA3, ZBTB45, MAGIX, SHANK3, ITGA3, CNKSR2, NDEL1, ZNF14, CLCN5, PRPS1, DDRGK1, STOML1, PARN, CABYR, INSYN1, SSBP4, CDH22, ASPHD2, MACROD2, PCSK1N, TMEM38A, SYNJ1, HS3ST3B1, ORC6, YJEFN3, ZNF667, SLC1A6, PLD3, FOSB, ZNF526, RAB39B, ZDHHC22, PCNT, ZNF304, TNFRSF11A, TUBB3, FGF13, DNAJA3, PEX26, PHLPP2, ELL, GINS3, NEFH, AR, IER2, BEAN1, LRFN3, KREMEN2, NCAN, PABPC1L2A, B4GALT6, GIT1, ADNP2, DRG2, TMPRSS9, RIMS4, CSTF1, NDN, ACLY, ARMC7, SCML2, TRAPPC2, SLC23A2, MAGED4B, PIGS, CFAP119, IFT38, POLRMT, ZNF821, PNMA8B, ACE, WDR88, PALM3, MYADML2, PKMYT1, GGT7, CSNK2A1, ZDHHC15, LOC122526780, TBC1D16, DHPS, LINGO3, SPAG4, MYO15A, ZNF235, DYNLT3, TMEM132E
Column: elife-70779-fig8-data2.xlsx-Raw_enrichment_results-Unnamed_1708
Caption: of the adjusted p-value of each term. See also Figure 8—source data 1 and **Figure 8—source data 2**  Enrichment results of the genes in the consensus module (colored ‘turquoise’)

Paper: PMC9005191 (part 128 of 167)
